Source: Rummagene, which extracts columns of genes from supplementary tables. Genes are given as human symbols even where the study used another organism, and not in the table's order.

Genes (90): AFAP1L2, AHNAK, ALPK2, ANKRD37, APLNR, ARRDC3, ATP2B1, BIN1, BMP4, BOC, CCNG2, CD1D, CDH11, CFC1, CITED2, COLEC12, CYP1B1, DIO3, DLC1, DLX2, DOK4, DOK6, DUSP6, DYNC1I1, FAM13A, FAM89A, FBN2, FOXF1, FZD10, GABRP, GADD45A, GATA2, GNG2, GYPA, HAND1, HAPLN1, HECW2, HEY1, HHIPL2, HOXB2, HOXB3, HOXB5, HOXB6, HS3ST3B1, IRS1, ISL1, ITGA9, LIPG, LIX1, LMO2, MESP1, MSX1, MSX2, MXI1, MYL4, NEDD9, NPY1R, NRG1, PCDH17, PLCB1, PMP22, PPFIA4, PTPRD, RABL6, RCSD1, RGS13, SALL1, SETBP1, SIDT2, SLC36A4, SMAD6, SOX7, SOX9, SPATA7, ST3GAL6, STARD4, TBX3, TCF4, TFAP2A, TIPARP, TMEM185A, TMF1, TMOD1, TNFRSF19, TSPAN5, WNT5A, WSB1, ZC2HC1A, ZNF395, ZNF516
Column: gb-2007-8-11-r240-S5.xls-up_regulated_ES_to_EB-Symbol
Caption: and HBZ, and those involved in heme synthesis (ALAS2). Additional data files 3, 4, **5**  Additional data file 5Genes that are up-regulated upon differentiation of ESCs into EBs  Click here for file

Genes (1542): A1CF, A2ML1, AACS, ABCB10, ABCC4, ABCC5, ABCD3, ABLIM2, ACAP2, ACHE, ACKR5, ACR, ACRV1, ACTL7A, ACTL8, ACTN2, ADAM7, ADAMTS12, ADAMTS18, ADAMTS6, ADAMTS9, ADAMTSL1, ADAMTSL4, ADCY1, ADCY5, ADCY7, ADD2, ADD3, ADGRF1, ADORA2A, ADRA1A, AFF2, AFP, AGO2, AGPAT3, AGTPBP1, AGXT, AHNAK, AHNAK2, AHRR, AHSG, AHSP, AIPL1, AK1, AKAP5, AKAP7, ALAD, ALAS2, ALDOB, ALG14, ALG2, ALKBH7, ALOX5, AMACR, AMHR2, AMMECR1, AMN, ANGPT2, ANGPTL6, ANK1, ANKRD1, ANKRD17, ANKRD23, ANKRD31, ANO4, ANO7, ANOS1, ANP32A, ANP32B, ANPEP, ANTXR1, AP4E1, APAF1, APLP1, APMAP, APOA2, APOA5, APOB, APOBEC1, APOBEC2, APOH, APOM, APTX, AQP12A, AQP8, ARAP3, AREL1, ARHGAP23, ARHGAP6, ARHGEF12, ARHGEF15, ARHGEF28, ARID1B, ARIH1, ARL10, ARPC5, ARR3, ARSB, ARSF, ART4, ASB10, ASCL1, ASCL3, ASGR2, ASH2L, ASIC1, ASIC4, ASPH, ASXL1, ASXL3, ATG10, ATL2, ATM, ATP10B, ATP12A, ATP1A1, ATP1B4, ATP2B2, ATP4B, ATP5MJ, ATP6V1F, ATP8A2, ATP9B, AURKAIP1, AXIN2, B3GNT3, B3GNT4, B4GALNT2, B4GALT6, BAALC, BACE2, BAIAP2, BAZ1B, BBC3, BBLN, BBS9, BCAN, BCL2L1, BCL2L14, BCL2L15, BCL6B, BCORL1, BDNF, BEST1, BHLHE22, BLOC1S3, BLTP2, BLVRB, BMERB1, BMP1, BMP7, BMP8A, BNC1, BPIFA3, BPIFB6, BRAP, BRCA1, BRD4, BTBD9, BTK, BUB1, C11orf21, C1QTNF6, C1orf105, C1orf141, C20orf141, C21orf58, C22orf31, C2CD4C, C8B, CA13, CA9, CACNA2D3, CAD, CALML4, CALN1, CAMK2A, CAMK2D, CAMP, CAMTA1, CAND2, CAPN14, CAPN15, CAPZB, CARD14, CARHSP1, CARMIL2, CASP10, CATSPER1, CATSPERG, CATSPERT, CBARP, CBX2, CBY2, CC2D1B, CCDC177, CCDC88A, CCKBR, CCL16, CCM2L, CCNB3, CCNE2, CCR3, CCR4, CCR7, CCSAP, CD244, CD300A, CD300LB, CD300LF, CD300LG, CD38, CD48, CD5, CD55, CD6, CD74, CD80, CD84, CD9, CDAN1, CDC16, CDC25C, CDC27, CDC5L, CDH17, CDH18, CDH22, CDH6, CDH7, CDHR1, CDK15, CDKL1, CDKN2D, CEACAM3, CELF1, CELF2, CERCAM, CFAP157, CFAP251, CFAP263, CFAP410, CFAP45, CFAP70, CFAP74, CFLAR, CGA, CHD5, CHD6, CHD9, CHRD, CHRM2, CHRM5, CHRNA2, CHRNA3, CHRNA6, CHST5, CIB2, CIITA, CIROZ, CLCA1, CLCF1, CLCN4, CLCNKB, CLDN17, CLDN18, CLEC16A, CLEC1B, CLP1, CLPS, CLPTM1L, CLRN1, CLSPN, CMKLR1, CMTM5, CNBD2, CNDP1, CNGA3, CNOT2, CNTN2, COL11A1, COL11A2, COL20A1, COL22A1, COL23A1, COL24A1, COL27A1, COL2A1, COL3A1, COL4A4, COLEC10, COQ8A, CORO1C, COTL1, COX6B2, CPA4, CPN1, CPOX, CR1, CRACD, CRB2, CREB3L1, CREBBP, CRHBP, CRISP1, CRYAA, CRYBA4, CRYBG2, CRYGA, CRYM, CSF2, CSMD2, CSRNP1, CT45A1, CTNNA3, CTRB1, CTSD, CTSE, CXXC4, CYGB, CYP11A1, CYP11B1, CYP19A1, CYP1A1, CYP26B1, CYP2C9, CYP2D6, CYP2F1, CYP3A4, CYP3A7, DACH1, DAND5, DAOA, DAPK1, DBNDD2, DBT, DCAF6, DCHS1, DCLK2, DCSTAMP, DCUN1D1, DDI2, DDX50, DEAF1, DEFB118, DERPC, DES, DHRS9, DIAPH1, DICER1, DIDO1, DIP2A, DIP2C, DIPK1C, DISC1, DISP3, DLL4, DLX1, DMTF1, DNAH1, DNAH10, DNAH11, DNAH3, DNAH9, DNAJB8, DNAJC3, DNAJC6, DNAJC9, DNASE1, DNASE1L3, DNMT1, DOCK4, DOHH, DOK6, DPF3, DRC3, DRD2, DSCAM, DSCC1, DTX1, DUSP1, DUSP21, DYNC1H1, DYNC1LI2, DYNLRB1, DYSF, DZIP1, E2F1, E2F2, EFHD1, EFNB3, EFR3B, EFTUD2, EGR4, EHD1, EHMT1, EIF2AK3, ELAPOR1, ELMO2, ELSPBP1, EMID1, EMILIN2, EML5, EMX2, ENAH, ENAM, ENKUR, ENOX2, EP400, EPB41, EPB42, EPG5, EPHA1, EPHA8, EPHB1, EPHB2, EPM2A, EPO, EPOR, EPS15L1, EPS8L3, EPX, ERCC4, ERICH1, ERLIN2, ERMAP, ESS2, EXOC3L2, EYA4, F12, F2, F2R, F2RL2, F2RL3, F5, F7, FA2H, FABP3, FAM151A, FAM76A, FAM9C, FARP1, FBLN1, FBP2, FBXL12, FBXL18, FBXL6, FBXO10, FBXO11, FBXO24, FBXO31, FBXW10B, FCAR, FCGR2A, FCGR2C, FCN3, FECH, FERMT1, FGA, FGB, FGD2, FGF22, FGF23, FGF5, FGFR2, FHAD1, FIGN, FKBP1A, FKBP3, FLCN, FLI1, FLNB, FMN2, FMNL2, FNDC5, FOLH1, FOXN2, FOXN4, FRMD1, FRRS1L, FSTL4, FTCD, FURIN, FUT2, FUT6, FXR2, FXYD4, FYCO1, FZD2, G6PC1, GAB2, GAB4, GABRA4, GABRB1, GABRQ, GAD1, GADD45GIP1, GAK, GALE, GALNT13, GALNT18, GALNT5, GALNT8, GAS1, GAS2L2, GAST, GATA1, GATA2, GATA4, GATA5, GBA3, GBF1, GCNT3, GCSAML, GDA, GDF15, GFER, GFI1B, GFPT2, GFRA3, GFRA4, GHRHR, GINS2, GJA10, GJA4, GJB3, GJB4, GJC1, GJD2, GLCCI1, GLIS1, GLP1R, GLRX5, GLUD2, GML, GMPR, GNAT2, GNB3, GNB4, GNB5, GNG2, GNG4, GNG7, GNGT2, GNL3L, GNRH2, GORASP1, GP1BA, GP5, GP9, GPBAR1, GPC5, GPC6, GPLD1, GPR12, GPR15, GPR158, GPR162, GPR21, GPR4, GPR55, GPR6, GPR62, GPR78, GPRC5C, GPRC6A, GPX5, GRAP2, GREM2, GRID1, GRIN1, GRIN2A, GRIN2C, GRK5, GRM8, GSN, GSTA3, GSX1, GTF2IRD2, GTPBP1, GTSF1L, GUCA1B, GUCA1C, GUCA2B, GYPA, GYPB, GYPC, GYPE, H1-6, H1-7, H2AX, H2BC13, H3C12, H4C14, H4C4, H4C9, H6PD, HAND1, HAND2, HAO2, HAPLN1, HAPSTR1, HBB, HBE1, HBG1, HBG2, HBZ, HCFC1, HCN3, HELZ2, HEMGN, HEMK2, HFE, HGF, HIC2, HIGD2A, HIPK4, HKDC1, HLA-DOA, HLCS, HMCN2, HMX1, HNF1B, HNF4A, HOXA13, HOXB1, HOXB4, HOXB8, HOXC8, HPS3, HPSE, HRH1, HS3ST4, HSD17B14, HSD3B2, HSDL2, HSPA12A, HTN1, HTN3, HTR1B, HTR3A, HTR4, HTRA2, HTRA4, ICA1L, ICAM3, ICAM4, ICE1, ICOSLG, IDUA, IER3IP1, IFNA16, IFNA17, IFNA2, IFNB1, IFNL2, IFT122, IFT80, IFT81, IGHMBP2, IGSF3, IKZF1, IKZF2, IL12RB1, IL17A, IL17RB, IL1RN, IL21R, IL2RA, IL36B, IL36G, IL37, IL38, IMMT, IMPDH2, INHBC, INKA2, INSL3, INSRR, IPO11, IQCN, IQGAP1, IQGAP3, IQSEC3, IRAG1, ISL1, ITCH, ITGA2B, ITGAX, ITGB3, ITSN1, ITSN2, JAK3, JMJD4, KALRN, KCNA10, KCNA2, KCNAB1, KCNC3, KCNG1, KCNH7, KCNIP3, KCNIP4, KCNJ1, KCNK10, KCNK16, KCNK3, KCNK9, KCNQ3, KCNS1, KCNS2, KCP, KCTD16, KCTD17, KCTD20, KDELR3, KDM4D, KEL, KHK, KHSRP, KIAA1671, KIAA1755, KIF13A, KIF6, KIR2DL1, KIR2DL2, KIR2DL3, KIR2DL4, KIR2DS1, KIR2DS3, KIR2DS5, KIR3DL1, KIR3DL2, KLC1, KLF1, KLF13, KLF14, KLF15, KLF3, KLHL34, KLHL40, KLHL6, KLK14, KLK3, KNL1, KRT1, KRT2, KRT33B, KRT6A, KRT74, KRT83, KRTAP1-5, KRTAP4-2, KRTAP4-5, KRTAP4-6, KRTAP4-9, KRTAP5-8, KRTAP8-1, KRTAP9-2, KRTAP9-4, KRTAP9-8, KSR1, L3MBTL1, LAGE3, LAMA1, LAMA3, LCAT, LCN6, LCP1, LDB2, LDLRAD4, LECT2, LGI2, LHFPL5, LHFPL6, LILRA2, LILRA5, LILRB3, LIMD1, LIMK1, LINGO2, LIPC, LIPF, LMCD1, LMO2, LOX, LOXL2, LOXL4, LPO, LPP, LRP5, LRP8, LRRC36, LRRC4, LRRC43, LRRC74A, LRRN4, LRRTM1, LSM14B, LUZP2, LUZP4, LY6G6D, LY6G6F, LYL1, LYNX1, LYPD4, LYZL6, MAFG, MAFK, MAP2K2, MAP3K15, MAPK10, MAPK12, MARF1, MARVELD2, MASP1, MASP2, MAU2, MAX, MC2R, MCAM, MCF2L, MCHR1, MCM3AP, MCOLN3, MED1, MED12, MED12L, MED24, MED27, MEFV, MEGF11, MELTF, MEP1A, MFAP3L, MFNG, MGAT3, MIB2, MICAL3, MICALL2, MICU1, MIER2, MIOX, MKLN1, MLC1, MLIP, MLLT10, MLLT6, MMP1, MMP11, MMP2, MON1A, MPHOSPH9, MPO, MPP1, MRGPRX2, MRPL38, MRPS22, MRPS27, MS4A5, MS4A8, MSRA, MT4, MTA1, MTAP, MTCP1, MTNR1B, MTOR, MTSS1, MUC12, MUC13, MUC17, MUC2, MUC5AC, MUSTN1, MYC, MYL4, MYL5, MYO10, MYO15B, MYO7A, MYOM2, MYOZ3, MYT1, NAALAD2, NANOS3, NAPSA, NAV1, NCAM1, NCKIPSD, NCLN, NCOR2, NCR1, NCR2, NCR3, NCS1, NDOR1, NDST2, NDUFA7, NDUFV1, NEDD4L, NEK6, NEU3, NEUROD2, NEUROD4, NEUROD6, NFE2, NFYC, NHERF4, NHLH1, NID1, NKX2-5, NKX3-1, NLGN2, NLGN4X, NLRP3, NMUR2, NNT, NOP16, NOS3, NOVA2, NOX1, NPAP1, NPAS3, NPAS4, NPB, NPBWR1, NPC1L1, NPHP4, NPHS2, NPL, NPRL2, NPY, NR1I2, NR6A1, NRAP, NRL, NRP2, NRSN1, NSD2, NT5M, NTAN1, NTRK3, NUDT14, NUDT3, NUDT4, NUDT7, NUP153, NUP214, NUTM2B, NXF2, NXF3, NXNL1, OAS3, ODAD2, OIT3, OLAH, OPA3, OR10A4, OR13C4, OR1C1, OR1D2, OR1Q1, OR2C1, OR2H1, OR2W3, OR4D1, OR51B2, OR51I1, OR51M1, OR52A1, OR8B8, OR8D1, ORM1, OSBP2, OSBPL10, OSGEP, OTP, OVGP1, P2RX1, P2RX2, P4HA3, PABIR1, PADI1, PADI3, PANX2, PAPPA2, PAQR3, PAQR8, PARD6G, PARP10, PASD1, PATJ, PAX1, PAX3, PAX4, PAX5, PAX7, PAX8, PBK, PBOV1, PBRM1, PCBP3, PCDH17, PCDH7, PCDHA2, PCDHAC1, PCDHGA9, PCGF5, PCIF1, PCNX2, PCNX4, PCSK6, PDCD1LG2, PDCD7, PDE3A, PDE3B, PDE4DIP, PDE5A, PDE7A, PDE9A, PDHA2, PDIA2, PDZRN3, PF4, PGA5, PGAP1, PGBD2, PGM5, PHACTR1, PHACTR3, PHF8, PHIP, PHLDB1, PHLDB3, PHOX2B, PIK3R2, PITPNA, PITPNM2, PITPNM3, PITRM1, PKD1L2, PKLR, PKN2, PKNOX2, PKP1, PLA2G12B, PLA2G2D, PLAAT2, PLAUR, PLCB2, PLCE1, PLCL2, PLCXD2, PLD3, PLEK, PLEKHA8, PLEKHB2, PLEKHG1, PLEKHG2, PLEKHG3, PLG, PLPP1, PLXDC1, PLXNA2, PLXNA4, PMFBP1, POLH, POLR2A, POLR3B, POLR3E, POMT1, POU3F3, POU6F2, PPA2, PPARD, PPBP, PPIA, PPIE, PPM1B, PPM1L, PPP1R3F, PPP2R2C, PRAC2, PRAP1, PRB4, PRDM6, PRDX2, PRG3, PRICKLE1, PRKAG2, PRKAG3, PRKCA, PRKCB, PRKCE, PRLH, PROCA1, PRODH2, PROK1, PRRC2C, PRSS23, PRSS33, PRSS36, PRUNE1, PRY, PSEN1, PSG1, PSG11, PSG6, PSG7, PSG9, PSMA3, PSMC1, PTCRA, PTEN, PTGIR, PTGS1, PTK2, PTOV1, PTP4A3, PTPN1, PTPRE, PTPRJ, PTPRN, PTPRN2, PVR, PXK, PYGB, PYM1, RAB23, RAB28, RAB31, RAB36, RABL6, RAI1, RALGPS1, RALY, RAMP1, RANBP3, RAP2A, RARA, RARB, RASAL1, RASAL2, RASGRF1, RASL11B, RBBP9, RBFOX1, RBP2, RBP4, RCL1, RDH16, REG4, RELN, RELT, REN, REPS2, RFC3, RFPL3, RFT1, RFTN1, RGPD8, RGR, RGS10, RGS20, RGS6, RHAG, RHBG, RHCE, RHD, RHO, RHOBTB2, RIC3, RILP, RIMS2, RIN3, RIPOR3, RLBP1, RNASE2, RNASE3, RNF133, RNF144A, RNF170, RNF185, RNF187, RNF216, RNF5, RNF7, ROPN1L, ROR2, RORB, RPH3AL, RPL18, RPS19, RRAD, RTL9, RTP3, RUBCN, RUNDC3A, RUNX1, RUNX1T1, RUNX2, RUNX3, RUVBL2, S100A7A, S100Z, SACK1A, SAG, SAMD15, SARDH, SART3, SCARB1, SCTR, SCUBE3, SCYL1, SDE2, SDK1, SDS, SEC14L5, SERPINA9, SERPINB4, SERPINB6, SERPINC1, SETD3, SFTPC, SGO1, SGSM3, SH2D3C, SH3BP1, SHB, SHCBP1, SHH, SHISAL1, SHTN1, SIAE, SIGLEC6, SIGLEC7, SIRPB1, SIRPD, SKAP2, SKP2, SLA2, SLAMF9, SLC10A1, SLC11A1, SLC12A4, SLC12A5, SLC13A3, SLC13A4, SLC16A3, SLC17A3, SLC17A7, SLC17A9, SLC18A3, SLC19A1, SLC22A14, SLC22A23, SLC22A8, SLC22A9, SLC24A2, SLC24A3, SLC24A4, SLC25A37, SLC26A3, SLC26A8, SLC27A5, SLC28A2, SLC29A4, SLC2A1, SLC2A5, SLC30A10, SLC30A7, SLC34A3, SLC35D1, SLC35F1, SLC35F6, SLC36A1, SLC37A3, SLC39A3, SLC39A5, SLC39A8, SLC45A2, SLC4A1, SLC4A8, SLC5A11, SLC6A12, SLC6A13, SLC6A17, SLC6A19, SLC6A4, SLC7A2, SLC7A4, SLC8A3, SLC9A2, SLIT1, SLITRK3, SLX1B, SMAD6, SMAD9, SMG7, SMTN, SMYD3, SNCA, SND1, SOHLH1, SORCS2, SORCS3, SOX21, SOX5, SOX6, SP3, SP8, SPACA4, SPAG11B, SPANXA1, SPART, SPATA31H1, SPC24, SPIN2A, SPMAP2, SPMIP3, SPRR4, SPTA1, SPTB, SQLE, SQSTM1, SRC, SRD5A3, SRP68, SRRM4, SRSF7, SSBP4, SSH1, SSR3, SST, SSTR2, SSU72, SSX2, SSX2IP, SSX3, SSX4, SSX5, ST3GAL3, ST3GAL5, ST6GALNAC1, ST6GALNAC4, STAB1, STAG1, STIM1, STK10, STK3, STRADA, STX17, STX1A, STXBP5L, STXBP6, STYXL1, SUFU, SUSD3, SVEP1, SYCN, SYN1, SYNDIG1, SYNGR4, SYNJ2, SYT11, SYT12, SYTL5, TAB1, TAC3, TADA2A, TAF6L, TAF8, TAL1, TAMALIN, TANC1, TARBP2, TAS1R1, TAS1R2, TAS2R1, TAX1BP3, TBATA, TBCD, TBK1, TBL1X, TBR1, TBX3, TBX5, TBXA2R, TCF21, TCF3, TDRD1, TEC, TECTB, TESPA1, TEX101, TFB2M, TFRC, TGM2, THAP7, TIGD3, TIMD4, TIPE3, TIRAP, TJP2, TKTL1, TLCD4, TLN1, TM4SF4, TM6SF2, TMC8, TMED4, TMEM132A, TMEM171, TMEM190, TMEM207, TMEM40, TMIE, TMPRSS6, TNFAIP8, TNFRSF10B, TNFRSF13C, TNFRSF19, TNFSF9, TNK2, TOB2, TOLLIP, TOR1AIP2, TOR2A, TOX3, TP53BP2, TP73, TPGS1, TPM4, TRA, TREML1, TREML2, TRIM10, TRIM14, TRIM36, TRIM43, TRIM50, TRIM7, TRIOBP, TRPM3, TRPM6, TRPV2, TSC1, TSC22D1, TSHB, TSPAN18, TSPAN32, TSPY1, TTBK1, TTC39B, TTLL11, TUB, TUBB1, TUBGCP3, TWF2, TXNDC2, TXNDC5, TXNDC8, UBA1, UBASH3B, UBE2H, UBE2I, UBE2J1, UBE2V1, UBE3D, UBXN4, UCMA, UEVLD, UGT1A1, UGT1A3, ULBP2, UNC13B, UNC5B, UNC5C, UPK1B, UPK2, UROD, UROS, USH1C, USH1G, UVSSA, VAC14, VDAC3, VIL1, VIPR2, VN1R2, VPS37C, VPS8, VRK3, VSIG1, VSTM4, VSX1, VTN, WDR37, WFDC1, WIPF1, WNT11, WNT2B, WWP2, XIRP1, XK, XRCC3, XYLB, YOD1, ZBED2, ZBTB11, ZBTB7A, ZC3H7B, ZC4H2, ZDHHC19, ZDHHC21, ZDHHC4, ZFHX3, ZFP91, ZFPM1, ZG16, ZHX3, ZIC4, ZMYND8, ZNF169, ZNF287, ZNF335, ZNF337, ZNF354C, ZNF445, ZNF460, ZNF467, ZNF518A, ZNF628, ZNF653, ZNF681, ZNF70, ZNF91, ZSCAN18, ZSCAN2, ZSCAN20, ZSWIM1
Column: gb-2007-8-11-r240-S11.xls-BC_not_es_bl_breast_epith-Symbol
Caption: heme synthesis (ALAS2). Additional data files 3, 4, 5, 6, 7, 8, 9, 10, **11**  Additional data file 11Genes that are up-regulated in BCs when compared to breast epithelia  Click here for file

Paper: PMC2258184 (part 3 of 3)
